Paper: PMC10791617
Source: Rummagene, which extracts columns of genes from supplementary tables. Genes are given as human symbols even where the study used another organism, and not in the table's order.

Column: 41420_2024_1808_MOESM5_ESM.xlsx-DEGs-Row_names
Genes (443): SLC2A4, KCNH5, MIS12, MPP7, AQP7, PALM2AKAP2, LGI3, MED30, ZNF512, PEDS1-UBE2V1, IL11, FERMT3, SLC25A43, SH3BP1, PCDHB10, ATOH8, NIPA1, TXNRD3, SUSD2, FMC1-LUC7L2, ADAMTS13, SORBS2, GDPGP1, PSD3, TP53I11, IGFN1, IFIT1, OAS2, TTPAL, PTPN22, FAM111B, KCNK15, BTN3A2, CNEP1R1, GDF11, COL6A2, CRISPLD2, THRB, GLP2R, TREX2, FGB, ACSBG1, INO80B, S1PR1, TACC1, TRIM32, FAM217B, GBP2, ZNF324B, MYO1A, DGKH, DND1, GNAO1, C4A, RGL1, TMT1A, OCA2, RRAGB, EIF3F, RAB40C, MTRFR, SHANK2, TENM1, ARPIN-AP3S2, MAP1LC3A, C20orf204, AIDA, MDM2, LRRC27, MDGA1, PGBD5, CACNA1A, KREMEN2, H2BC12L, CIMAP1C, OLFML2B, ATP9A, NEK11, RPRM, ARG2, UBA7, KCNH3, ACTC1, METTL15, RTL8C, TSKU, BCL2L2, TNFAIP8, YIPF6, KLHL26, MMAA, NR6A1, APEX1, RAB5C, CFAP298-TCP10L, EGR1, SV2B, LOX, DNM1, ZFYVE16, ZNF264, PLAAT4, ZNF823, P2RX1, DNAJB4, OTULINL, PCDHB2, FRMD3, ZBTB32, PLEKHH2, ID2, RNF208, CCL5, FGFBP3, MAFG, PADI3, EGFLAM, DCP2, CFAP184, SPTB, ZNF575, KCNJ11, IL6, CDKL3, COL15A1, NXPH4, SLC39A1, TMEM151A, LMTK1, SACS, STON1, DRGX, PAQR6, INSIG1, OAF, INHBB, KPNA6, NES, ERMARD, VEGFA, CFAP74, UBE2Z, C1orf198, SNX27, AP5S1, CFAP206, PAPPA, TNRC6C, TMOD1, DIRAS1, EDNRB, HID1, CPT1C, NPIPB5, INSYN2B, PLA2G4C, GPRC5B, ZNF513, PSD4, MRS2, CACNA1G, MAGIX, GPR87, TRAF1, CDKN2AIP, DNM3, GEM, TLCD3A, PAIP2B, DOCK2, LCOR, ARMCX5, CEP44, GPX1, ARHGEF37, MATN3, FAP, FXN, IER2, KCNQ2, JAGN1, NMNAT2, FMN1, TNFRSF11A, SERPING1, ZNF678, PLCH2, TMEM47, REEP1, WFS1, KIAA0513, SCOC, SPACA6, TOB1, NAALADL2, ANXA8, PPARA, SLC6A12, LONRF2, EBPL, ARL2BP, PLAT, GRIK2, KCNK3, PLEKHO1, BMF, RNF224, ACVR1B, HDAC9, PABPC4L, CXCR4, INHBA, CDH12, RIGI, TBC1D4, EPB41L3, C5AR1, GARIN5A, TOGARAM2, FBXL20, TMEM106A, ZNF879, SYT1, RBM24, SMPDL3B, CACNA1D, C5orf24, EVA1A, MAPK8IP2, HOXA3, BMP8A, NCK2, TMEM35B, SLC7A8, LRRC8D, CARMIL2, ZNF136, PARD6A, CD177, HIC1, PLAGL1, DDAH1, RPIA, FKTN, ACSM3, CFB, NCF2, HES5, JAKMIP3, ZNF181, ZNF775, AMACR, PDP1, AQP1, NYAP1, MOGS, H4C14, AOX1, ZNF184, ZMYND10, ZNF613, MBLAC1, ZNF672, MAN1A1, HGSNAT, SLC30A3, FAM222A, CKLF-CMTM1, NPAS1, GPR180, UNC13A, SCART1, ZNF599, SQOR, DEXI, RTKN2, KIAA0825, CMKLR2, CAMKK2, PDAP1, GPD1L, SAXO5, CLIC3, FLRT2, SRR, CDK2AP2, CDKN2D, NPTX1, TMEM101, HPCAL4, SELENOF, IFIT2, ANK3, CREB3L3, TSPAN8, DHRS2, SRRM4, ADAMTS6, APOL2, TOMM6, ABI3BP, FMC1, CDH2, ZNF74, SETD7, LGALS9C, PI3, ABCC8, SYCE2, ALPK3, ZNF35, CCNT2, MFGE8, HSPA1A, ZNF487, EIF2S3B, BCHE, NPY4R, PTGDS, IGFBP1, MRPL49, PDXP, MREG, REEP2, MAST4, MUC5AC, ZNF345, CHRD, ZNF34, SLITRK6, SCIN, COL1A1, ZNF76, LBH, CPM, MUC17, AKR1C4, IDNK, CDC25A, FGG, ZHX1, DYNLT2B, AKR1C1, ZNF469, CERS5, ZNF267, ARF1, CLCN5, FABP6, ANXA8L1, MED12L, STX16, PCED1B, PDE1C, NCKAP5, KIAA1586, FLRT3, LAMA1, VAMP7, VAMP5, EDN2, RMDN2, YPEL2, TUBB3, MYO7B, NEK10, ISG15, EDAR, NUDT16L1, NREP, DAPK1, FUT4, B4GALT1, OASL, PCDHB5, AGPAT3, LCN12, MSI2, CPA3, STMN3, ZNF45, CDK3, HBEGF, PLPPR4, NDUFC2-KCTD14, BCL2L15, ITGA2, BCL2L11, EFNB2, GRIP2, FGFBP1, THTPA, AGT, POC1B-GALNT4, GBP5, APOLD1, ITGAD, STEAP4, CXXC4, MYLK3, LURAP1L, FBN2, ZNF91, SCN4A, HOXA9, THAP8, SLC12A8, ALPK2, ZNF133, SRRM3, SLC2A5, SMIM3, FABP3, ZNF628, EMP1, TESK2, HACD3, MDP1, RFX3, APOL1, FGA, IFIT3, HEG1, HOOK3, CRYL1, ZNF514, UBAP1L, SOCS2, H3C4, SH2D6, KRCC1, GPRC5A, PIGZ, COX6B2, TMCC2, ERMAP, NT5M, TAB2, RUSF1, SHLD1, PLAG1, DEPP1, TAGLN

Column: 41420_2024_1808_MOESM5_ESM.xlsx-DEGs-gene_name
Genes (445): CXXC4, ACSM3, TRAF1, IGFBP1, HBEGF, ZNF512, KCNJ11, CXCR4, CHRD, ZNF513, DCP2, NAALADL2, CAMKK2, TSKU, GEM, OTULINL, NPY4R, FGA, LMTK1, EPB41L3, TMEM106A, ACTC1, LRRC27, ZNF76, APEX1, ABCC8, TOMM6, CPA3, MDP1, WFS1, MTRFR, SYT1, TOGARAM2, ARL2BP, AIDA, MBLAC1, FAP, MICOS10-NBL1, TRIM32, TMEM47, ARHGEF37, PARD6A, GDF11, PLAAT4, ZNF599, MAGIX, ARG2, C20orf204, MMAA, DHRS2, LGALS9C, SPACA6, FGG, HOXA3, FBXL20, SLC25A43, NOX5, KREMEN2, INO80B, AP5S1, ARPIN-AP3S2, THRB, LRRC8D, CDC25A, SORBS2, PDP1, PGBD5, COX6B2, CFAP74, CFAP206, ZNF133, REEP2, FMN1, EDNRB, PLEKHH2, GARIN5A, NCF2, ZNF45, GPRC5A, FAM222A, STX16, ARMCX5, HPCAL4, ALPK2, INHBB, SYCE2, INHBA, LGI3, HES5, RPIA, SLC7A8, NMNAT2, SERPING1, PALM2AKAP2, EIF3F, TMOD1, BCL2L2, CREB3L3, FGFBP1, STON1, NUDT16L1, NEK10, HEG1, CMKLR2, RNF224, MATN3, INSYN2B, SRRM4, ADAMTS6, SOCS2, CDKL3, SCIN, ATP9A, MAFG, TP53I11, ITGAD, KRCC1, KIAA0825, EIF2S3B, GPX1, ANXA8L1, ZMYND10, CFAP184, TUBB3, ANXA8, MSI2, DYNLT2B, FXN, GBP5, RAB5C, EFNB2, PCDHB5, DNM1, CEP44, PLAG1, PAQR6, LONRF2, PSD3, EDN2, MRS2, SPTB, TMEM35B, RBM24, BCL2L11, SLC6A12, LCOR, ZNF324B, NES, FAM217B, PLA2G4C, PABPC4L, STMN3, ZNF678, TAB2, MOGS, NT5M, CARMIL2, ZNF136, UBA7, APOLD1, PAIP2B, MFGE8, ZNF264, CACNA1G, CDKN2AIP, ZNF184, PIGZ, SUSD2, INSIG1, CDH12, ZHX1, TNFAIP8, NEK11, SAXO5, TSPAN8, ERMAP, AKR1C1, NPAS1, CPT1C, EMP1, DAPK1, TOB1, COL1A1, ZNF487, RUSF1, SHANK2, MAST4, TLCD3A, ANK3, DEXI, AGPAT3, RTL8C, ZNF575, P2RX1, MRPL49, AQP7, CDKN2D, SELENOF, CRYL1, RTKN2, ZNF613, KCNK15, DIRAS1, TAGLN, ZBTB32, METTL15, PLCH2, UNC13A, GDPGP1, SMPDL3B, ZNF345, TNFRSF11A, C4A, VAMP5, RPRM, ZNF91, ARF1, CCL5, ZNF35, B4GALT1, CIMAP1C, TACC1, GRIK2, KCNH5, ZNF267, ZNF181, ZNF74, RNF208, CRISPLD2, CKLF-CMTM1, PLPPR4, FABP6, GPD1L, HOOK3, SQOR, TMEM101, JAKMIP3, S1PR1, CFAP298-TCP10L, ZFYVE16, SETD7, SHLD1, CACNA1A, H2BC12L, OAF, TENM1, ZNF823, PDE1C, UBE2Z, KPNA6, DEPP1, SCART1, EDAR, ZNF672, EBPL, NYAP1, TNRC6C, DOCK2, MDM2, SCOC, RIGI, YIPF6, CDK3, HOXA9, BMF, DNAJB4, H3C4, OAS2, HSPA1A, HGSNAT, ZNF628, DND1, FABP3, SLC2A4, TXNRD3, ERMARD, POC1B-GALNT4, SLC2A5, CCNT2, PLAGL1, SNX27, FKTN, KCNH3, THTPA, MUC5AC, ATOH8, DNM3, SCN4A, GRIP2, PSD4, SACS, MED12L, UBAP1L, ID2, FMC1, BMP8A, TMEM151A, APOL1, BCHE, CDH2, HIC1, FLRT3, ZNF775, KIAA0513, TMCC2, ADAMTS13, ABI3BP, SLC12A8, ALPK3, LOX, NPTX1, MAPK8IP2, SLC30A3, DDAH1, NPIPB5, EVA1A, LAMA1, GPR87, REEP1, PPARA, GPRC5B, FGB, IDNK, TTPAL, PTGDS, CFB, ZNF34, PLEKHO1, DRGX, HDAC9, PI3, GPR180, CERS5, LURAP1L, GNAO1, FUT4, PCDHB2, OASL, EGR1, TREX2, CACNA1D, AMACR, IFIT1, FRMD3, IFIT3, AGT, APOL2, PADI3, BCL2L15, C1orf198, OLFML2B, NCKAP5, TMT1A, ACSBG1, STEAP4, AQP1, NDUFC2-KCTD14, KIAA1586, FMC1-LUC7L2, SH3BP1, MYO7B, ITGA2, SRR, PDXP, GBP2, OCA2, MYO1A, FLRT2, VAMP7, H4C14, PCED1B, FBN2, ZNF879, THAP8, CLCN5, MDGA1, MAN1A1, DGKH, NR6A1, CDK2AP2, BTN3A2, LBH, SLC39A1, KCNK3, EGFLAM, LCN12, MYLK3, AKR1C4, NXPH4, NREP, COL6A2, HID1, PCDHB10, PEDS1-UBE2V1, PTPN22, MREG, RAB40C, TBC1D4, SH2D6, PDAP1, MED30, RRAGB, C5AR1, ISG15, TESK2, FAM111B, KLHL26, CPM, COL15A1, C5orf24, CLIC3, IER2, NIPA1, JAGN1, IGFN1, RGL1, PAPPA, GLP2R, SV2B, MUC17, ACVR1B, FERMT3, VEGFA, KCNQ2, SLITRK6, CD177, MAP1LC3A, YPEL2, IL6, AOX1, ZNF469, RMDN2, RFX3, NCK2, FGFBP3, IL11, MPP7, PLAT, MIS12, SRRM3, IFIT2, ZNF514, HACD3, CNEP1R1, SMIM3
